Source: Rummagene, which extracts columns of genes from supplementary tables. Genes are given as human symbols even where the study used another organism, and not in the table's order.

Genes (9): BACH2, ARIH2, BDNF, ARRDC3, BCL6, BAZ2B, ARNT, ANKFY1, BICD2
Column: Table_1.docx-1-ANK3
Caption: 5 s to confirm a single specific peak for each pair of primers ( **Supplementary Table S1**)  Click here for additional data file

Genes (9): CSMD1, EBF2, ESRRG, EPHA4, ELOVL6, CNNM4, CTNNBIP1, DAZAP1, TMEM121B
Column: Table_1.docx-1-CAMK2G
Caption: 5 s to confirm a single specific peak for each pair of primers ( **Supplementary Table S1**)  Click here for additional data file

Genes (9): GTF2H1, NCOA6, NCOR2, MAPRE1, HOXA1, HOXD10, HAS3, NFAT5, HOXA3
Column: Table_1.docx-1-GATA6
Caption: 5 s to confirm a single specific peak for each pair of primers ( **Supplementary Table S1**)  Click here for additional data file

Genes (10): TMOD1, SMAP1, TBX5, SDC1, ZMYND11, TRIM2, SLC38A2, XRN1, TFAP2C, SON
Column: Table_1.docx-1-NR5A2
Caption: 5 s to confirm a single specific peak for each pair of primers ( **Supplementary Table S1**)  Click here for additional data file

Paper: PMC6713719
